Paper: PMC3547935
Source: Rummagene, which extracts columns of genes from supplementary tables. Genes are given as human symbols even where the study used another organism, and not in the table's order.

Column: pone.0054492.s006.xls-Table_S5-Unnamed_2
Caption: the genes involved in each pathway. A gene list containing 223 NTD candidate genes (**Table S5**)  Known candidate gene list of human/mouse NTDs. (XLS)  Click here for additional data file
Genes (10): ZNF813, ZNF331, ZNF512, CYP27B1, GLIS3, WNT4, LMO1, CALR3, ZNF761, CTNNA3

Column: pone.0054492.s002.xls-Table_S1-Unnamed_3
Caption: “genic CNVs”. Six different-sized genic CNVs validated by PCR are shown in Figure S1 (**Table S1**)  Primers for validating six non-DGV genic CNVs by long-range/real-time PCR. (XLS)  Click here for additional data file
Genes (6): NRG3, PARD3, SLIT2, PARD6G, GLIS3, PRKX
